Paper: PMC5896562 (part 8 of 67)
Gene lists read by software from the paper's tables and supplementary files (Rummagene). Names were converted to human gene symbols, whatever the organism studied; row order is not kept.

Column: NIHMS882515-supplement-Supp_Table_4.xlsx-GSEA_Genesets_Analyzed-COQ3
Caption: to annotate differentially enriched biological pathways (Fig. 2b, c, Extended Data Fig. 4, and **Supplementary Table 4a–f**)
Genes (2199): A2M, AARS1, AATF, ABAT, ABCA2, ABCA8, ABCB6, ABCB7, ABCB9, ABCC1, ABHD2, ABL1, ABR, ABRAXAS1, ACACA, ACAD9, ACAN, ACKR3, ACLY, ACO2, ACOT7, ACP1, ACP5, ACSL1, ACSL3, ACSL4, ACSS1, ACTG2, ACTL6A, ACVR2B, ADAM10, ADAM23, ADAM9, ADAMTS1, ADAMTS4, ADAMTS8, ADARB2, ADCK1, ADCY9, ADD3, ADGRB2, ADO, ADORA2A, ADORA2B, ADRA2B, ADRB2, AEBP1, AEN, AFAP1L2, AFG2B, AGER, AGGF1, AGO2, AGPAT3, AHNAK, AHNAK2, AIMP1, AK1, AK4, AKAP11, AKAP12, AKIRIN2, AKT1, AKT2, AKT3, ALAD, ALCAM, ALDH3A2, ALDH6A1, ALDH7A1, ALDOA, ALX1, AMACR, AMD1, AMFR, AMMECR1, AMOT, AMPD2, ANAPC10, ANAPC11, ANGPTL2, ANGPTL4, ANKRD10, ANKRD11, ANKRD44, ANKRD54, ANLN, ANP32A, ANP32E, ANTXR1, ANXA11, ANXA2, ANXA4, AOPEP, AP1S2, AP2A1, AP2B1, AP3B1, AP3S1, APAF1, APBB1, APEX1, APH1A, APLP2, APOBEC3B, APOBEC3G, APOD, APP, AR, ARAF, ARF3, ARF6, ARFGAP3, ARFGEF2, ARFIP2, ARGLU1, ARHGAP1, ARHGAP11A, ARHGAP17, ARHGAP21, ARHGAP22, ARHGAP26, ARHGAP27, ARHGAP35, ARHGAP4, ARHGEF17, ARHGEF2, ARID1A, ARID4A, ARID5B, ARIH1, ARL4A, ARL8A, ARPC1B, ARPC3, ARRB1, ASCC1, ASF1A, ASL, ASPA, ASPSCR1, ASS1, ASTN2, ATF1, ATF3, ATG3, ATG4A, ATG4C, ATG5, ATM, ATP10B, ATP11A, ATP11B, ATP13A3, ATP1B2, ATP2A1, ATP2A2, ATP2A3, ATP5F1C, ATP5MC1, ATP6V0C, ATP6V0E1, ATP6V0E2, ATP6V1B1, ATP6V1C1, ATP6V1D, ATP6V1E2, ATP6V1G1, ATP6V1G2, ATP7A, ATRX, ATXN2, AURKB, B2M, B3GALNT1, B3GALT4, B3GAT1, B3GNT2, B4GALT1, B4GALT4, BABAM2, BACE2, BAD, BAG5, BAHCC1, BAIAP2, BAIAP2L1, BAP1, BARD1, BBOX1, BCAP31, BCAT2, BCCIP, BCHE, BCL11A, BCL2, BCL2L1, BCL2L11, BCL6, BEX4, BFAR, BHLHE40, BICD1, BID, BIN1, BIRC2, BIRC7, BLOC1S2, BLVRB, BMAL1, BMF, BMP1, BMP2, BMP6, BMPR2, BNIP3, BPTF, BRCA1, BRD3OS, BRD8, BST2, BTG1, BTG2, BTN2A1, BTN3A3, BZW1, C12orf57, C1QBP, C20orf96, C5, C5orf22, C5orf34, C6orf62, CA12, CA9, CABLES1, CACNA2D1, CACNB1, CACNB2, CACNB4, CALD1, CALM1, CALM2, CALM3, CALML4, CAMKK2, CAND2, CANT1, CANX, CAPG, CAPN1, CAPRIN2, CAPZA2, CARM1, CARMIL1, CARMIL3, CARS1, CASKIN2, CASP2, CASP3, CASP4, CASP6, CASP9, CAST, CAVIN1, CBFB, CBL, CBX5, CBX6, CCDC152, CCDC6, CCN1, CCN2, CCNB1, CCNB2, CCND1, CCND3, CCNE1, CCNE2, CCNG1, CCNG2, CCNI, CCNK, CCNO, CCNY, CCS, CCT5, CCT7, CD151, CD207, CD55, CD59, CD63, CD72, CD74, CD83, CDC123, CDC20, CDC25A, CDC37, CDC42, CDC42BPA, CDC42EP2, CDC42EP3, CDC42EP5, CDC45, CDCA4, CDCA5, CDCA7L, CDH1, CDH11, CDH13, CDH2, CDH20, CDH24, CDK10, CDK19, CDK2, CDK4, CDK5, CDK5R1, CDK7, CDKN1A, CDKN1B, CDKN1C, CDKN2B, CDKN3, CDS2, CEBPB, CEBPD, CEBPG, CELSR2, CENPA, CENPF, CENPI, CENPV, CEP192, CEP55, CEP70, CERS1, CERT1, CETN2, CETN3, CFDP1, CFLAR, CGAS, CGREF1, CGRRF1, CHAC2, CHAF1A, CHAF1B, CHD4, CHD8, CHEK1, CHI3L2, CHMP2A, CHRNA5, CHST7, CHSY1, CHUK, CIRBP, CITED2, CLASP1, CLCN3, CLCN4, CLDN11, CLDN12, CLGN, CLIP1, CLIP2, CLK1, CLK4, CLN3, CLN6, CLNS1A, CLOCK, CLPX, CLYBL, CMC4, CMPK2, CNBP, CNOT12, CNOT4, CNP, CNPY2, CNST, CNTF, CNTN1, CNTRL, CNTROB, COA5, COBL, COL11A1, COL15A1, COL18A1, COL25A1, COL3A1, COL5A2, COMMD6, COP1, COPE, COPS5, COPS6, COQ3, COQ5, CORO2B, COX15, COX17, COX18, COX8A, CPD, CPEB1, CPEB3, CPEB4, CPNE3, CPSF1, CPSF7, CPT1C, CRADD, CRB3, CREB1, CREBBP, CREBL2, CREBZF, CRIP1, CRIP2, CRTC3, CRYAB, CRYGS, CSF1, CSGALNACT2, CSK, CSNK1A1, CSNK2A1, CSNK2A2, CSPG4, CSTF3, CTBS, CTDNEP1, CTDSP2, CTDSPL, CTIF, CTPS1, CTRL, CTSA, CTSB, CTSC, CTSD, CTSF, CTSH, CTSL, CTSV, CTTN, CUL4B, CX3CL1, CXCL16, CXCR4, CXXC1, CXXC5, CYB561, CYB5A, CYBB, CYCS, CYFIP1, CYLD, CYP2R1, CYP4V2, CYTH3, DAG1, DAP3, DARS1, DBF4, DBI, DCAF7, DCC, DCLRE1C, DCT, DCTD, DCTN1, DCTN4, DCUN1D4, DDHD2, DDIAS, DDR2, DDX11, DDX49, DDX5, DEGS1, DENND5A, DENND5B, DEPDC7, DERA, DERL1, DERL2, DFFA, DGKA, DGKE, DGKG, DHFR, DHX9, DIABLO, DIAPH2, DIAPH3, DIPK1A, DIS3, DKK3, DLC1, DLX5, DMD, DNA2, DNAJA1, DNAJB6, DNAJB9, DNAJC12, DNAJC8, DNM1, DNM2, DNMT1, DONSON, DOP1A, DPAGT1, DPEP1, DPM2, DPM3, DPP7, DRAM1, DSCAM, DSE, DST, DTD1, DTL, DTNA, DTX3L, DTYMK, DUSP1, DUSP16, DUSP3, DUSP5, DUSP7, DUSP9, DUT, DVL2, DYNC1I2, DYNC1LI2, DYNLL1, DYNLRB1, DYNLT3, DYRK1A, DYRK2, E2F8, ECE2, ECH1, ECHDC2, ECHS1, ECI2, ECT2, EDEM1, EDIL3, EDNRB, EEA1, EEIG1, EFNA1, EGFL7, EGR1, EHD1, EHD4, EHHADH, EHMT2, EID1, EIF1AX, EIF2AK1, EIF2AK2, EIF2AK3, EIF2AK4, EIF2B1, EIF2S1, EIF2S3, EIF3D, EIF3F, EIF3H, EIF3J, EIF4A1, EIF4G1, EIF4G2, EIF4G3, ELAVL1, ELF2, ELK3, ELL, ELL3, ELOVL2, ELOVL6, ELOVL7, ELP1, EMC6, EML6, EMP1, EMP2, ENDOG, ENO2, ENOSF1, ENTPD4, EP300, EPB41, EPB41L1, EPHB2, EPHB4, EPHX1, EPS15, ERBB2, ERBB3, ERC1, ERCC1, ERCC6, ERCC8, ERGIC1, ERLIN2, ERO1B, ESPL1, ESRP1, ESYT1, ETAA1, ETF1, ETFA, ETFB, ETFRF1, ETHE1, ETS2, EVI2A, EVL, EXOC2, EXTL2, EYA1, EZH2, EZR, FABP5, FADD, FADS3, FAM107B, FAM111B, FAM131A, FAM13A, FAM168A, FAM241B, FAM3C, FAM50A, FANCL, FAR1, FAR2, FASN, FASTKD4, FAU, FAXDC2, FBL, FBN2, FBXL2, FBXO17, FBXO42, FBXW4, FBXW5, FCGRT, FCHO2, FDX1, FDXR, FEZ1, FEZ2, FGD3, FGD6, FGF13, FGF7, FGFR3, FGFR4, FGL2, FHL1, FHOD1, FIGNL1, FJX1, FKBP5, FKBP9, FLNA, FN1, FNBP4, FOS, FOSB, FOSL1, FOSL2, FOXC1, FOXD1, FOXF1, FOXM1, FOXO3, FRMD4A, FRMD5, FRMD6, FRYL, FSTL1, FSTL3, FSTL5, FTL, FURIN, FUT8, FXR1, FXYD3, FXYD5, FXYD6, FYB1, FYN, FZD1, GABRA5, GADD45A, GADD45B, GADD45G, GAL3ST1, GALK1, GALK2, GAMT, GANAB, GAPDH, GART, GAS1, GAS6, GATD3, GBA2, GBE1, GBP2, GCH1, GCLC, GDPD5, GEM, GFER, GFPT2, GGA1, GGH, GIN1, GINS3, GINS4, GIT1, GLG1, GLIPR2, GLMN, GLOD4, GLRB, GLRX, GLT8D1, GLTP, GLUD2, GM2A, GMFB, GMNN, GMPR, GMPS, GNA11, GNAI1, GNAI2, GNAI3, GNAS, GNAZ, GNB4, GNG10, GNG11, GNG12, GNG5, GNPAT, GNPNAT1, GNRH1, GOLGB1, GOLPH3L, GOLT1B, GORASP2, GP5, GPATCH8, GPD2, GPI, GPLD1, GPN2, GPR107, GPR146, GPS2, GPX4, GRB14, GRB2, GREB1, GRHL1, GRK2, GSE1, GSK3B, GSTA4, GSTM2, GSTM3, GSTM4, GSTP1, GSTT1, GTF2A2, GTF2E1, GTF2H1, GTF2H3, GTF2H4, GTF2I, GTF2IRD1, GTF3C1, GTF3C2, GULP1, GYG1, H1-1, H1-2, H2AC6, H2AX, H2BC21, H2BC3, H3-3B, H3C13, H3C4, H4C13, H4C2, H4C9, H6PD, HACD3, HACL1, HADH, HADHA, HADHB, HAPLN1, HAS3, HBD, HBEGF, HCLS1, HDAC1, HDAC2, HDGFL3, HEBP1, HELLS, HERPUD1, HEXB, HEXIM1, HGS, HGSNAT, HID1, HIF1A, HIGD1A, HJURP, HLA-C, HLA-DMA, HLA-DPA1, HLA-DPB1, HLA-DRA, HLA-F, HMGA1, HMGB2, HMGCR, HMGCS1, HMGN5, HMMR, HMOX1, HNRNPAB, HNRNPC, HNRNPD, HNRNPH3, HNRNPR, HNRNPUL1, HOMER3, HOXA10, HP1BP3, HPRT1, HPSE, HR, HRAS, HS2ST1, HSD17B12, HSD17B14, HSD17B4, HSD3B7, HSDL2, HSP90AA1, HSP90AB1, HSPA13, HSPA1B, HSPA1L, HSPA4, HSPA8, HSPA9, HSPB1, HSPB3, HSPH1, HTRA1, HTT, HYI, IARS1, ICAM1, ICAM2, ICAM3, ID3, ID4, IDH1, IDH3A, IDH3G, IDI1, IER2, IFI16, IFIH1, IFIT1, IFIT2, IFIT3, IFITM1, IFITM2, IFITM3, IFRD1, IFT38, IGF1R, IGF2BP2, IGF2BP3, IGFBP2, IGFBP4, IGFBP5, IKBKG, IL13RA1, IL18BP, IL1RAP, IL20RA, IL23A, IL4R, ILKAP, ILRUN, IMPA1, INCENP, ING4, INPP5K, INSIG2, INTS10, INTS9, IPO7, IQGAP1, IRF1, IRF4, IRS1, IRS2, ISCA1, ISG15, ISG20, ISOC1, ITGA5, ITGB5, ITGBL1, ITPKA, ITPKB, ITPR2, ITPRIPL2, JADE1, JAG1, JAG2, JARID2, JMJD1C, JOSD1, JPT1, JTB, JUN, JUNB, JUP, KAT2A, KAT2B, KAT6B, KAZN, KCNAB3, KCNB2, KCNH2, KCNJ3, KCNK1, KCNMB4, KCNN4, KCNQ5, KCNS3, KCTD12, KDM5A, KDM6B, KIAA0232, KIAA1191, KIAA1549L, KIF11, KIF15, KIF18B, KIF20A, KIF2C, KIF5A, KIT, KITLG, KLF10, KLF4, KLF9, KLHDC10, KLHL9, KLRC3, KLRG1, KPNA1, KPNA3, KPNA5, KPNA6, KPNB1, KRAS, KRT10, KY, LACTB, LAMA2, LAMB1, LAMB2, LAMC1, LAMC3, LAPTM4A, LAPTM4B, LAPTM5, LARP4, LAT, LATS1, LBR, LCP1, LDHA, LDHB, LDLR, LDLRAD4, LDLRAP1, LEMD2, LETM1, LGALS1, LGMN, LIF, LIG1, LIG3, LIG4, LIPG, LLGL1, LLGL2, LMAN2, LMNB1, LOXL2, LOXL3, LPAR1, LPAR2, LPIN2, LPL, LPP, LRBA, LRCH4, LRP10, LRP12, LRP4, LRRC47, LRRK2, LRRN1, LSM6, LST1, LTA4H, LTBP3, LTBP4, LTK, LYN, LYSET, LYSMD2, M6PR, MAD2L1, MAD2L2, MAFF, MAGED2, MAK16, MAL, MAML2, MAML3, MAN1A2, MAN1C1, MAN2A1, MAN2B1, MANF, MAP1S, MAP2K2, MAP2K3, MAP2K5, MAP2K6, MAP3K1, MAP3K10, MAP3K13, MAP3K14, MAP3K20, MAP3K5, MAP3K8, MAP4K1, MAP4K2, MAP4K3, MAP7D1, MAPK1, MAPK11, MAPK13, MAPK14, MAPK3, MAPK4, MAPK6, MAPK7, MAPK8, MAPK8IP3, MAPKAP1, MAPKAPK2, MAPRE1, MAPT, MARCKS, MARK2, MARK4, MAT1A, MAT2A, MATN4, MBNL1, MBNL3, MC1R, MCAM, MCL1, MCM2, MCM4, MCM5, MDFI, MDK, MDM2, MDN1, MEA1, MECOM, MECP2, MED12, MED16, MED17, MED19, MED23, MED28, MEGF9, MEIS1, MELK, MET, METAP1, METTL16, METTL21A, METTL3, MFAP1, MFHAS1, MFN1, MGAT2, MGLL, MGP, MGST1, MIA, MIA2, MICAL2, MID1, MID1IP1, MKI67, MKRN1, MLF1, MLF2, MLST8, MMP16, MMP17, MMP2, MOAP1, MOB1B, MOCS2, MORC2, MPDU1, MPP2, MPP7, MPPED2, MPZL1, MR1, MRE11, MREG, MRPL33, MRPL38, MRPS15, MRPS33, MRPS34, MSH5, MSMO1, MT1A, MT1E, MT1F, MT1X, MTF2, MTHFD1, MTHFD2, MTM1, MTOR, MTSS1, MVD, MX1, MYB, MYBL1, MYBL2, MYC, MYD88, MYDGF, MYEF2, MYH14, MYH9, MYLK, MYO18A, MYO9B, NAAA, NALCN, NAP1L2, NAP1L3, NAPG, NASP, NAV1, NAV2, NBAS, NCAM1, NCAPD2, NCAPD3, NCK1, NCKAP1, NCOA3, NCOA6, NCOR1, NDC1, NDC80, NDRG1, NDUFA13, NDUFA3, NDUFA7, NDUFA9, NDUFAB1, NDUFAF1, NDUFB4, NDUFB5, NDUFS2, NDUFS5, NEDD4, NEK2, NEK6, NET1, NEU3, NF1, NFATC1, NFATC2, NFATC3, NFATC4, NFIA, NFIB, NFIL3, NFKB1, NFKB2, NFKBIA, NFKBIB, NFKBIL1, NFS1, NFYA, NFYC, NGFR, NHEJ1, NHP2, NHSL3, NID2, NIFK, NINJ2, NIPAL3, NIT1, NLK, NME1, NME2, NME4, NMI, NMRAL1, NNT, NOP2, NOP56, NOTCH2, NOTCH4, NOVA1, NPAT, NPC1, NPC2, NPL, NPM1, NPRL3, NQO1, NR1D2, NR2C2AP, NR2F6, NR4A1, NR4A2, NR4A3, NRAS, NRGN, NRIP1, NRN1, NRSN2, NSD2, NSFL1C, NSMF, NSUN2, NT5C, NTN1, NUAK1, NUBP1, NUCLEOLIN, NUF2, NUFIP1, NUP107, NUP153, NUP155, NUP205, NUP210, NUP50, NUP58, NUP62, NUP85, NUP93, NUP98, NUPR1, NUSAP1, NXN, OAS1, OAS3, OAT, OCLN, OCRL, OGT, OLFML2A, OPA1, OPCML, OPHN1, OPN3, ORAI2, ORC1, ORC4, ORC5, OSBP, OSBPL1A, OSMR, OTUB2, OTUD5, P2RX5, P2RX7, P4HB, PA2G4, PABPC1, PABPC4, PAFAH1B1, PAFAH1B2, PAICS, PAK1, PAK2, PALLD, PALMD, PANK3, PAPOLA, PARD6A, PARP1, PARVB, PATL1, PAWR, PAX8, PBDC1, PBK, PBX1, PCBD2, PCDH7, PCDH9, PCGF5, PCK2, PCNA, PCNT, PCOLCE, PCOLCE2, PCSK6, PCTP, PCYT1A, PDAP1, PDCL, PDE3B, PDE4B, PDE7A, PDE8A, PDGFD, PDGFRA, PDIA5, PDK1, PDK4, PDLIM1, PDLIM3, PDS5A, PDSS2, PDZRN4, PEA15, PEG10, PELI1, PELO, PEX11A, PEX14, PEX5, PEX6, PFAS, PFKFB3, PFKFB4, PFKM, PFKP, PFN1, PFN2, PGAM1, PGD, PGF, PGK1, PGLS, PGPEP1, PGRMC1, PGS1, PHF11, PHKB, PHKG2, PHLDA1, PI4K2A, PI4KA, PI4KB, PIAS4, PIGT, PIGV, PIK3CA, PIK3CB, PIK3CD, PIK3R1, PIK3R2, PIM1, PIM2, PIP4K2B, PIP5K1C, PKIA, PKIG, PKNOX1, PKP4, PLA2G15, PLA2G4A, PLA2G4B, PLAT, PLAUR, PLCB1, PLCD3, PLCE1, PLCG1, PLCL1, PLD1, PLD3, PLEC, PLEKHA4, PLEKHB1, PLEKHG1, PLEKHO1, PLIN2, PLOD2, PLPP1, PLPP3, PLS1, PLSCR1, PLTP, PLXNB1, PM20D2, PMEL, PMF1, PML, PMS2, PNKD, PNMA1, PNN, POFUT2, POGLUT1, POLD2, POLE, POLE2, POLE3, POLL, POLR1A, POLR2A, POLR2C, POLR2F, POLR2G, POLR2H, POLR2J, POLR2K, POLR2L, POLR3A, POLR3F, POLR3H, POU3F2, POU4F1, PPA2, PPARA, PPARD, PPARGC1A, PPARGC1B, PPFIA4, PPIA, PPIC, PPM1A, PPM1B, PPP1CA, PPP1R13B, PPP1R15A, PPP1R2, PPP1R3D, PPP2R1A, PPP2R5B, PPP2R5C, PPP2R5E, PPP5C, PPP6R2, PRDM4, PRDX1, PRDX2, PRDX5, PRELID2, PRIM2, PRKAB1, PRKACA, PRKACB, PRKAG1, PRKAR1A, PRKAR2A, PRKCA, PRKCD, PRKCE, PRKD2, PROM1, PROS1, PRP4K, PRPF6, PRXL2A, PSAP, PSD3, PSEN1, PSEN2, PSMA2, PSMB10, PSMB3, PSMB4, PSMB6, PSMB7, PSMB9, PSMC2, PSMC3, PSMC4, PSMC5, PSMC6, PSMD14, PSMD2, PSMD3, PSME1, PSME2, PSME3, PTCD3, PTCH1, PTER, PTGDS, PTGFRN, PTGR3, PTMA, PTPA, PTPN11, PTPN2, PTPRCAP, PTPRE, PTPRF, PTPRG, PTPRS, PTPRZ1, PTTG1, PURA, PYCARD, PYCR1, PYCR3, PYGB, QDPR, QKI, QPRT, QTMAN, QTRT1, RAB11A, RAB13, RAB14, RAB26, RAB31, RAB33A, RAB5A, RABGAP1L, RABGEF1, RAC1, RAC3, RACGAP1, RAD1, RAD17, RAD18, RAD23A, RAD23B, RAD51, RAD52, RAD9A, RAF1, RALA, RALGAPA2, RALGDS, RALY, RAMP2, RANBP1, RAP1B, RAP2C, RAPGEF1, RAPGEF2, RARA, RARB, RARRES2, RARS1, RASA1, RASGRP3, RASSF4, RASSF5, RB1, RBBP8, RBKS, RBL2, RBM26, RBM33, RBM34, RBM4, RBMS1, RBPJ, RCOR2, RDH5, RECQL4, REEP5, RELA, RELT, RER1, RERG, REXO2, RFC3, RFFL, RGMA, RGS16, RHD, RHOQ, RICTOR, RIF1, RIGI, RIN2, RINT1, RIOX2, RIPK1, RIPOR2, RLBP1, RNASEH2A, RNASET2, RND1, RND3, RNF10, RNF114, RNF182, RNF187, RNF25, RNF31, RNGTT, RNH1, ROCK2, RPA1, RPA2, RPA3, RPAIN, RPE, RPGR, RPL11, RPL12, RPL13, RPL17, RPL18, RPL19, RPL22, RPL23A, RPL26, RPL27, RPL27A, RPL28, RPL29, RPL34, RPL35, RPL35A, RPL36, RPL37, RPL39, RPL41, RPL5, RPL6, RPP14, RPP38, RPS11, RPS14, RPS15, RPS19, RPS19BP1, RPS21, RPS26, RPS27, RPS27A, RPS27L, RPS4X, RPS6, RPS6KA1, RPS6KB1, RRAGC, RRAS2, RRBP1, RRM1, RRM2, RRS1, RTCA, RTCB, RUNX1, RUNX2, RUVBL2, RXRA, RYBP, S100A1, S100A11, S100A13, S100A4, SAMD4A, SAMHD1, SATB1, SBNO2, SCAMP1, SCAMP3, SCAMP5, SCAND1, SCCPDH, SCO2, SCPEP1, SCRIB, SDAD1, SDC1, SDC2, SDC4, SDHC, SDSL, SEC13, SEC61A1, SEC63, SEL1L3, SELENBP1, SELENOM, SELENOP, SEMA4D, SEMA6A, SERINC1, SERPINA3, SERPINB6, SERPINE2, SERPINH1, SERPINI1, SESN1, SETD3, SF1, SF3A1, SF3B3, SF3B4, SFPQ, SFRP2, SFXN5, SGCD, SGK1, SGPL1, SGSH, SGSM3, SH3BGRL, SH3BP2, SH3GLB1, SHC1, SHC3, SHE, SHMT1, SHROOM2, SIAH1, SIK2, SIK3, SIM2, SIN3B, SIRT1, SIX1, SKP2, SLC11A2, SLC12A4, SLC15A4, SLC16A1, SLC16A2, SLC16A3, SLC18A1, SLC1A4, SLC1A5, SLC22A4, SLC22A5, SLC25A11, SLC25A14, SLC25A20, SLC25A24, SLC25A37, SLC27A1, SLC27A5, SLC2A10, SLC2A3, SLC30A5, SLC31A2, SLC33A1, SLC35B1, SLC35C1, SLC35E4, SLC38A2, SLC3A2, SLC44A1, SLC45A4, SLC47A1, SLC4A11, SLC4A7, SLC7A1, SLC7A11, SLC7A8, SLC9A1, SLU7, SMAD1, SMAD2, SMAD3, SMAD9, SMARCA1, SMARCC2, SMC1A, SMC2, SMC3, SMC4, SMG6, SMOX, SMPD2, SMPD4, SMPDL3A, SMS, SMURF1, SNAI1, SNAP29, SNN, SNPH, SNRPA, SNRPA1, SNRPB, SNRPE, SNRPF, SNRPG, SNTB2, SNX19, SNX5, SNX6, SNX9, SOBP, SOCS3, SOCS7, SOD1, SOD2, SORL1, SOS1, SOS2, SOX1, SOX4, SP1, SPARC, SPATA33, SPATA7, SPC24, SPECC1, SPHK2, SPIN4, SPINT1, SPP1, SPR, SPRY2, SPRYD3, SPTAN1, SPTBN1, SQSTM1, SRC, SRM, SRP9, SRPK1, SRRM1, SRRM2, SRSF1, SRSF11, SRSF2, SRSF4, SRSF6, SS18, SSBP1, SSR1, SSR3, SSRP1, ST18, ST6GALNAC5, STAG2, STAM2, STAP2, STAT1, STAT2, STAT5B, STAU1, STC1, STC2, STIL, STK17B, STK24, STK3, STK32C, STMN1, STUB1, STX12, STX4, STXBP1, STXBP2, STXBP5, SUGP2, SUN2, SUPT4H1, SUPT6H, SURF1, SUSD6, SYDE1, SYPL1, SYTL2, SYTL4, TAB2, TACC2, TADA2A, TAF10, TAF1D, TAF5, TAGLN2, TAOK2, TAP1, TAPBP, TAPBPL, TAPT1, TAX1BP1, TAX1BP3, TBC1D1, TBC1D10A, TBC1D14, TBC1D9, TBCC, TBL1X, TCEA1, TCF25, TCF4, TCF7, TCFL5, TCN1, TCP1, TDG, TEAD1, TEDC2, TENT4A, TET1, TFAP2A, TFDP1, TFDP2, TFRC, TGFA, TGFB2, TGFB3, TGFBR3, TGFBRAP1, TGIF1, TGOLN2, THBS1, THBS2, THBS3, THBS4, THEM6, THUMPD1, THY1, TIA1, TIAM1, TIMP1, TIMP2, TIMP3, TINF2, TIPARP, TLE2, TLE4, TLR2, TM4SF1, TM7SF2, TM7SF3, TMBIM6, TMC7, TMEFF1, TMEFF2, TMEM128, TMEM141, TMEM229A, TMEM259, TMEM45A, TMEM47, TMEM59, TMEM63A, TMPO, TMSB15A, TMTC3, TMX1, TNC, TNFAIP3, TNFAIP6, TNFAIP8, TNFRSF12A, TNFRSF1A, TNFRSF25, TNFSF10, TNKS, TNNI3, TNS3, TOP1, TOP2A, TOP3A, TOX, TP53, TP53BP2, TP53RK, TPCN2, TPD52L1, TPM1, TPM4, TPT1, TPX2, TRAF1, TRAF2, TRAF5, TRAF6, TRAPPC4, TRAT1, TREX1, TRIAP1, TRIB1, TRIB3, TRIM13, TRIM14, TRIM22, TRIM23, TRIM24, TRIM32, TRIM36, TRIM4, TRIO, TRNT1, TRO, TRPC1, TRPS1, TRPV1, TSC1, TSC22D1, TSC22D2, TSPAN3, TSPAN4, TSPAN5, TSPAN8, TTC39B, TTK, TTYH2, TUBA4A, TUBA8, TUBB, TUBB2A, TUBG1, TWSG1, TXNDC12, TXNDC5, TXNIP, TYMP, TYRO3, TYRP1, U2AF1, UAP1, UBA7, UBC, UBE2A, UBE2C, UBE2D1, UBE2E1, UBE2E3, UBE2F, UBE2N, UBE2O, UBE2T, UBE2V1, UBE3C, UBL3, UBQLN1, UBR2, UBXN4, UCHL5, UGCG, UGDH, UGGT1, UGP2, UGT8, ULK2, UMPS, UNC13B, UPF3B, UQCRB, UQCRFS1, UQCRH, USP1, USP16, USP21, USP31, USP32, USP4, UXT, VASP, VAT1, VAV2, VBP1, VCAN, VIM, VPS29, VPS35, VPS37A, VRK1, VSIG10, VWF, WASL, WBP11, WDHD1, WDR43, WDR53, WDR62, WDR77, WFDC2, WWP1, XIAP, XK, XPC, XPO1, XPR1, XRCC6, XRN1, YARS1, YBX2, YBX3, YES1, YIPF5, YPEL3, YPEL5, YTHDC1, YTHDF2, YTHDF3, YWHAE, YWHAG, YWHAH, YWHAQ, YWHAZ, YY1, YY1AP1, ZBED4, ZBTB10, ZBTB14, ZBTB18, ZBTB20, ZBTB26, ZBTB7B, ZC3H11A, ZC3HC1, ZDHHC6, ZFP36, ZFP64, ZFR, ZHX2, ZIC1, ZKSCAN7, ZMIZ1, ZMIZ2, ZMYND8, ZNF141, ZNF143, ZNF16, ZNF182, ZNF202, ZNF217, ZNF264, ZNF33A, ZNF367, ZNF37A, ZNF385D, ZNF432, ZNF506, ZNF511, ZNF652, ZNHIT3, ZWINT
